Paper: PMC12794960
Gene lists read by software from the paper's tables and supplementary files (Rummagene). Names were converted to human gene symbols, whatever the organism studied; row order is not kept.

Column: medi-105-e46875-s001.xlsx-Table_S1_mRNA-TF-TF
Genes (27): ATF4 FOXA2 ELF1 HSF1 MAX EGR1 NR2F1 POLR2A FOXA1 MYC CREB1 MAZ SPI1 YY1 CTCF KMT2A E2F1 RAD21 TFAP2A GABPA EBF1 NRF1 CEBPB RUNX1 ERG CEBPA ZNF384

Column: medi-105-e46875-s001.xlsx-Table_S3-PD-1
Genes (7): CD38 LGALS9 FCRL4 CD200 LAG3 KLRD1 TNFRSF4
